Paper: PMC12619835 (part 3 of 10)
Source: Rummagene, which extracts columns of genes from supplementary tables. Genes are given as human symbols even where the study used another organism, and not in the table's order.

Column: 41467_2025_66007_MOESM8_ESM.xlsx-Classical_KLF5_peaks-Gene_Name_1
Genes (2398): H2AC12 EPHB4 ELAC2 MUS81 PANK3 ZNF195 DYRK1A STK11 ZNF75D TM2D2 IFT57 MAP3K9 SPINK4 RFX2 TTC9B POLR2K CENPI PUS3 ZFP90 CEP85 PKM FAM111A RHEB DBP ZNF827 ANP32A RBM5 DNAAF3 METTL1 TPST1 DRC3 TYW1 ACYP2 AKAP8L TMEM160 PPP1R3B PPOX PRMT5 G3BP2 RNF44 MRPS6 CTNND1 METTL6 ZNF714 SFXN5 TSPAN33 DHDDS STAT3 CEP164 CHCHD2 ATP6V1C1 ADK STK40 FASTKD3 KIF14 LARS1 GOLPH3 ZHX2 CSNK1G3 VIRMA RPL37 MON1B ALDH16A1 TOR3A H2BC3 F11R HAT1 CCDC102A ELOVL5 TARDBP IPO11 CEP126 DDX6 AP2A1 ARL6IP6 PET117 MYH14 PLA2G15 GNGT2 CDC42EP3 MRPS27 RAB5IF HYOU1 VPS8 ZSCAN20 DRC10 CETN2 ZDHHC11B MIER1 VAMP1 PSMC4 AKTIP MACO1 CDC25A HSPA8 RALGAPA2 ZNF691 MAT2B LMBR1L MYO1E RAD52 SEC22C CALR RRBP1 ZNF133 HERPUD1 NUP93 LRPPRC ATP9A SLC25A27 SLC25A17 CENPC DCAKD ZNF563 GMPPB LCLAT1 FLYWCH2 RABL3 ARL2 HMGN1 NDUFA2 CAMTA1 CALM1 CENPK ZNF689 WDR5 CCDC51 ACTR1B MYH9 DNAI3 PRCD ATP6V0E1 FLYWCH1 EARS2 GRN ARFGAP2 ZNF397 SNX11 CAPRIN1 PJA2 SP1 CDC45 OSBPL3 DDI2 PCCB FH TEX10 PDXK NCOA2 NFYC CLIC4 YIPF6 PLK4 KLF10 TEF ELOB ELMOD3 SEPHS2 CRCP TMEM45B RNF19A KAT6B TFB1M ZDHHC13 TMPO RPL7A KMT5C ZNF713 RRM1 ELP6 PASK PAGR1 DLGAP5 DHX30 H2BC11 C1QTNF6 CREB3L2 EEF2K SACK1D GRID1 BMAL1 PSMD5 AP3D1 NOP16 GDI2 DCTN4 HSPH1 POLR3A RP2 SNRNP35 ENAH TM9SF4 MNS1 UIMC1 PEBP1 ETV4 ZNF174 SMIM26 PTPRA CAND1 NDE1 ARHGEF9 SAMD10 RSU1 WNT11 METTL3 H2AC25 SNRNP48 PMEL ZNF101 SOX4 NOL6 HNRNPL MISP METTL2B SLC2A6 CHKA FXYD4 RNF213 PFN4 VCP ARMC1 SLC4A7 SIVA1 DHRS7B ZNF414 ABCB6 ABL1 NUP43 TMEM45A ZBTB40 STARD7 DERL3 PRDX3 ZNF431 KIAA0825 RPL13A CDC6 ABCB8 BRPF3 HJURP ZNF230 EEF2KMT ERCC2 CTPS1 MIS12 ACAP2 TCF3 FMN1 CENPP UVSSA HRC HEXIM1 RAMAC PLA2G1B MIGA2 BORA CDC42EP4 RRP9 TMEM235 NANOS2 ATF2 SGK3 HOXB7 TIPIN WDPCP MAGI3 XRRA1 MPP2 ID2 NEURL4 SBNO2 DDX19A KATNIP ATP5PB DCAF6 MAN2B1 E2F3 ZFAND4 GIPC1 HYKK FZD5 VPS29 GPR180 CAVIN1 ALKBH6 CYB5B TAF6L CCNYL1 VASP BRWD1 ZMAT2 DIABLO MORF4L2 DNAJC13 PSMD10 OAT CAPN10 PGM3 SLC30A6 ZNF253 C6orf62 ECSIT PSMB3 SEC31A NABP2 AMER1 KATNAL2 PPP4R3B TTLL6 PPIL1 UBALD2 NAT1 ATF7 CDC23 PBDC1 APTX IBTK SACK1A TSC1 ELP4 ZNF367 CWC15 NFE2L1 PHF6 TIMCC PSMC3IP NGDN RBM12 GOLPH3L NRDC SPOUT1 PLCG1 MEF2D LMNB1 RFX5 ZCCHC4 ZSCAN21 MXD1 PRKAR1A ATG9A NUDCD1 PLPP1 POP1 PRKDC RAP2B SPAG4 PROSER3 DYRK1B CCDC148 CETN3 AK1 TYK2 GRPEL2 ANO10 GTF2IRD2B PPP2R5D FUCA1 ANKHD1-EIF4EBP3 FAM117A SLC25A28 GINS3 ATAD2 UBE2F PIMREG UTP11 GET4 APBB3 MYBL2 PYCR2 ADAMTSL5 PIGT EDF1 EEF1G NAV2 HPN MROH5 PHPT1 EEF1E1 MTF1 SEC22A GINS1 ZBTB32 TRMT1L SRL FAM221A MCCC1 TMSB10 EHBP1 SLC38A10 DCP2 TAF1 UBE2I LAS1L TIGAR COG4 WDR45 HSD17B12 FABP6 TASP1 GCSH SRRM3 WDTC1 NSUN4 WFS1 CREB3L3 CNPY3-GNMT RAB3A DUSP23 TNPO2 DDOST MAP3K3 UTP23 ARHGAP4 C5orf15 RAE1 SREK1IP1 CGGBP1 PDCD4 LYST TSLIG1 RNF6 ANKDD1A ADPGK CEP41 ARL4A MCM6 CLIP2 CALM2 GET3 COQ10B HNRNPAB NUP88 TMEM126A PEF1 HMMR SCAI MTR SLC25A36 BORCS8 U2SURP ILF2 SOS1 MXD3 SESN3 NAGLU AKNA TSPYL2 PDIK1L SLC38A7 THRAP3 FANCG PNKP PEX2 EIF4A1 GARNL3 TLE4 ALDOA KLF9 ZNF564 GUK1 DNA2 CATSPERD ELOVL3 UQCRC2 AGBL3 UQCC1 RAB5C QNG1 YWHAQ LUC7L2 NAIF1 RSBN1L ATXN2L BUB3 TMBIM6 DNAJC4 PPP2R3C THUMPD3 GNS CDKN3 LCA5 ANKRD39 PPP2R5C KIF23 KIF20B MMACHC ZNF675 CD46 TFB2M ZNF775 ZNF92 JTB FAF1 ZC3H6 WTAP VPS11 NUP155 EZH2 UTP14A MGA THADA MVD ATP5F1E UGP2 WWOX NBR1 TRH PIGO MROH1 PPP2R1A STOML2 NUDT16 FDXR DNM2 PCNA PPP2R5B DHX29 ELK1 DDX41 THAP1 SRP14 HMG20A EXOSC1 POLRMT EIF2B2 ZNF555 GTF3C5 DMAC2 ADRM1 DCAF15 LMCD1 MLF1 SFXN3 SFXN2 SPTY2D1 CNOT6 PLEKHH3 EMC6 TRIM45 ALG1 PLCXD2 TRIM55 BCAS4 RIMOC1 ZNRF2 TXNL4B ZBTB20 BET1 CTH GTF3C6 HIRIP3 KBTBD3 ZMYND12 ZNF469 CLN3 SLC26A6 ZNF234 SETD1A SPRYD3 APOC1 TPGS1 TRIM11 SCARB1 RBM27 EFCAB14 ZCCHC10 CHST5 PPM1A C3orf18 MPHOSPH9 STING1 TTC7B CEP131 SDF4 RUMY3 RAB11B KANK2 UBA52 ANKRD54 TUT4 CLIC5 TP53BP1 ELF2 KLHL25 RLIM KIAA1586 MSH2 WDR59 RBM19 PIP5K1A UBE2T BRD8 SF3B5 FBRSL1 FAM32A ING3 IDH3A PREX1 TRMT2B NPAT ZNF664 POLR1D ATP5IF1 PNRC2 OXSR1 EMSY RNF223 MAPRE1 SLC22A4 PFDN5 CIT IVD M6PR CENPA NUDT16L1 PI4K2A SNRNP25 INTU ST7 VMAC SLC25A44 SIGMAR1 GABPB2 EVI5L LEMD3 PSMA3 H3C3 IMP3 ESRRB CTNNBIP1 LTN1 NUBP2 POGLUT2 AK2 DCTPP1 DNMT3A SLFN13 ODF2L SNRNP70 DPH2 OSBPL2 TMEM216 MXD4 ZNF776 BBIP1 SLC33A1 SORT1 DERL1 ZNF57 ZSCAN31 ABCA7 HYI AAR2 H3C2 NUDC ZNF17 RHBDD1 BCL7A CRYBB2 AZIN1 STRIP2 PDK2 OPA3 ZNF586 ARL6IP1 HIGD1A NUMB CCT6B PNPT1 H3C11 GDAP2 RERE COX6A1 SKA2 HIKESHI CHD8 NUP188 PRRC2B ZNF322 ZMYND8 EIF3F ANKMY2 ALG11 INKA2 H2AC16 CENPE INSIG1 STX4 UMPS TSPAN31 LRRC14 CTF1 EMC2 PRIM1 RCN2 MEGF8 PCLAF TAF8 ITFG2 LUC7L CCDC66 ZNF398 CDK1 STOM BBS1 ZFP64 SPEF1 NUCLEOLIN PRICKLE3 HNRNPA1 XPO1 IL2RB PEX19 ARL13B NUP214 NICN1 LRRC74B MCAM ZNF506 ASL DDRGK1 ZNF107 U2AF2 EMD RASA1 CPD ADGRF3 TOB1 MRPL4 NIPAL3 TESK2 AKR1A1 ZNF766 SP3 KIF11 EEF2 EMC9 HS3ST3B1 TANGO2 TCTN3 E2F8 UBAP1 PSPH CCT2 GINS4 ESD TRIM68 ZNF440 SAPCD2 FMNL3 HERC3 DRC9 HES1 RBBP4 RAB40C ZSWIM4 MSMO1 SLC46A3 SLC25A35 TIGD3 PPIP5K1 GINS2 PNPO IER5 PAM PNPLA8 MRGBP RUSC1 USP49 TPRA1 COPS4 GATAD2B MOSPD3 WNT8B OIP5 UNC5A OXLD1 AKAP8 RHNO1 CIP2A EIPR1 RDH11 FDPS ATP6V0D1 ARMC9 MRPL48 HMG20B MCM10 CD82 LSM14B LONRF3 TCP11L1 ZFYVE26 KCTD7 GSTO2 ZNF614 NLK STAT1 ITSN1 TEDC2 ACAT2 SNRPD3 AZIN2 CHCHD6 RBL2 NDUFS4 COPZ1 TMEM126B SC5D TXLNA TNKS NDUFA5 EDEM3 MRPS17 ZBTB9 PTTG1 CCT3 CEP78 KAT7 DDX27 ARRDC2 DCTN3 SLC35E2B SETD3 TCEA1 LDLRAD4 CHMP4A SCYL3 MCM5 WASF2 RBM8A TTLL13 RAVER1 ZNF608 DUX4 HMGN5 VPS35 ZKSCAN5 USP42 CABLES2 PEX16 ABHD11 H2AJ ISCA2 GJB1 MED19 YPEL2 RSL1D1 VPS26C CREBRF CTNS PTBP1 RMND5A TRAF3IP2 DCAF11 SMCR8 LMAN2 NAXD ATRX SCAF8 TYW5 STYX PSMA4 SOD1 STARD13 PMF1 UQCC4 TRIP11 ENPP7 MLEC PSME3IP1 DNAAF9 NSMCE1 FRYL PC FGF3 RPGRIP1 LRRC8D CCNB1IP1 COQ7 MLX MAST3 ZNF200 KDM6B NAPA NAA40 PRDM10 POP5 ZNF768 DNAJB5 GPR19 SPATA2L CCDC28A PDPR ZNF622 ZSWIM9 WDR55 SEC61A1 MRPL16 ZNF680 SNAP23 ZNF548 HOMEZ RALB SFSWAP NXPE3 SIPA1L3 UQCC5 ZNF519 DDB2 SERPINI1 MTMR4 SOCS5 PSMD4 PHETA1 REEP6 SLC25A48 OR4D9 PTK7 GRAMD2B MRPL47 EIF2AK1 RILPL2 RWDD1 COPS3 AASS CCDC61 TMEM9 PRR14 GLUD2 C19orf84 NEMP1 ALG3 MARK3 GLOD5 P4HB ATP5MC1 PIN4 AARS1 SLC11A2 DNAJC24 GRK6 PDX1 ZNF688 NF2 EIF3D VPS37C RBM42 FMC1 DMAP1 ETAA1 STPG4 STX16 SCLY KLHL24 TMTC4 MTM1 KMT2A ZNF324B PDE4DIP ETFA CFAP20 GTPBP3 ETF1 SERPINH1 HINT2 CPEB4 ERV3-1 WDR19 ENTPD7 HMGCR MPND GANAB DNAJB12 PRDM1 NONO DOCK4 SERTAD3 PGP DOLPP1 BAZ1B KPNA4 HDGFL2 PPP2R5E ZKSCAN2 PRRC1 PHF20 MRPL37 MUTYH GPX4 C2orf42 AURKB RAD9A KIAA1191 KAZN UPF3B MEGF9 USF3 VIPR1 PDRG1 RNF20 FBXL13 HMBS TTC9C KLF6 LGALS4 BUB1 TKFC TMEM267 SF1 RAD50 ENSA TRAPPC6A ZSCAN5A RHOF RPL36AL RPUSD2 C9orf78 KANK3 ALKBH7 RPL7L1 SARS2 NADK2 TTBK2 MKI67 GNA12 C21orf58 FOXJ2 GNAZ MBLAC1 CAT KYAT3 RBM48 RNF13 ACYP1 CCT5 HINFP ENOPH1 NACA YIPF4 ZNF141 ORC2 DDX39A PTPN1 WBP1 PCNX3 AKR1C2 LPCAT3 MIIP GALT KCNG1 CAB39L GOLIM4 ZFAND3 MMAB TMEM53 SUFU VASH2 CNBP ACBD4 COPS7B STIP1 CACNA1G CENPM CA4 ZBED5 ZHX1 JPT2 ACAT1 PET100 SDF2L1 SCD MANF LMO4 ESPL1 AFF4 GTPBP1 CDC27 NFIC TMEM218 MORN1 MED21 YEATS4 ATG10 STX6 ZNF669 CENPX CWF19L1 MRPL36 MTHFD1 LNP1 NUCKS1 LARP7 B9D2 TPM3 UNKL CALR3 LZTS3 JPT1 CNOT1 SAMTOR ZNF77 PHKG2 RSRC2 CSE1L KRABD5 VBP1 IFT27 CEP192 RND1 ZNF263 ARHGAP19 HSD17B7 ANG LANCL1 BORCS6 BCAS3 ATP5F1B PRADC1 POLR1B MED7 STT3B EFCAB11 GAS2L3 RRN3 ETV5 MRPS9 GAN NDUFB2 SLC25A42 ING1 CHD6 CKS2 ERG28 EXOSC2 ALKBH5 ZNF655 ZNF556 MPP7 ALDH4A1 PDCL CHAF1A ATP8B3 NDUFV3 WHAMM KIF2C PWWP2A NFKB2 CCNG1 NAB1 CFAP157 SMIM7 FUZ ADRB2 ZDHHC12 GLA SPHK2 BANP ZNF268 PTCD2 NARF NMNAT1 PIP4P1 PSMB10 UROS FAM185A RPA2 CENPL PPM1K GSPT1 MAGT1 INCENP KIF16B RNF169 LAMTOR1 ZNF335 TMEM59 CHLSN DHTKD1 CEP68 WBP2 ATXN7L3 PSAT1 PPP6R3 L3MBTL2 FAR1 NOP56 NUMA1 IARS1 OTULINL SENP2 TOP2A FAF2 RPS6KA2 ABTB2 SEC14L5 YWHAB NRXN2 PPFIBP1 ZSWIM3 NAPEPLD CKAP2L HSCB ADNP TMEM168 OARD1 NDUFS6 PEX7 CLK1 GCDH DCAF4 ACTN1 SLX4IP RPL14 LRP8 CIC SRGAP2C APLP2 ENKUR PSMA5 ARFGEF2 POMT2 OSBP RECQL SPNS1 CLNS1A RPL7 RBM14-RBM4 APMAP KDM4A C14orf93 IFT140 SSC5D HMGB3 SULF2 TRUB2 CIART AIRIM EXD1 TNIP1 SNX13 CDK5RAP1 CYP51A1 FIS1 TENT5B MRPL27 ARHGAP21 PIK3R3 ALKBH8 UBXN11 CHD7 LIN37 RCL1 SERTAD1 ARL15 COG6 MID1IP1 PPM1B SERF2 BDP1 TYSND1 GADD45A ELOC ADAM10 AKAP11 GOLGB1 ZNF629 BLM SRF FAAP24 MED24 MFSD8 FAM91A1 TMEM165 LMLN HELQ UMAD1 FNIP1 ZC3HC1 H2AC19 ACTR1A ZNF48 KANSL1 POLL LCN15 SCFD2 TM2D1 CENPF SNRPD2 GTF2B HMGN2 TCAF1 CDK2AP2 RTRAF EBAG9 NR1H3 ZNF44 SLC39A3 CFAP119 IFT52 UBB POLR2M FRMD5 C2orf76 TXNDC16 PDE7A CDKL2 ZNF718 C10orf143 PAAF1 EEA1 IP6K2 MYH10 RAB8A GCA NAPSA SLC25A37 CHCHD1 CAPZA1 ZCWPW1 PIK3C3 ACTL6A NDUFB9 MPV17L2 TMEM67 HSPA4 TMEM161A APC ZNF8 PMS1 AMACR ZNF225 DCXR MKRN1 ANKIB1 BOLA2B ZNF774 RAD54L RHOB SRP9 FBXL19 PGK1 SUOX CELF1 DAZAP2 MSTO1 CEP57 MAVS METTL22 YARS2 ATP6V1G1 H2BC17 UBE2S DSE ARHGAP12 OXNAD1 AIP PUS10 CKS1B NXT1 MTFR2 TAGAP DIMT1 DCUN1D4 ZNF678 GPR84 DIAPH3 C5orf22 CCNE1 ZC2HC1A VRK3 DDIT4 SLBP GTF2A1 RUVBL1 CLPTM1 TMEM120A C22orf39 SWSAP1 MATR3 METTL13 RSPH1 JUP SLC19A2 CCNT1 ARAF MAD2L1BP GTF2IRD2 EPG5 WDR6 COX7C CCDC30 PROSER1 CABYR HYCC2 ZNF441 EPB41 ZSWIM1 MN1 RTN4 NUDT2 DCTN5 PITRM1 DCLRE1C IDH3B LOC112694756 SLC39A1 ARRDC4 THAP5 RPS6KA5 C11orf98 SDHC ZNF816-ZNF321P UCP2 SEL1L RAD54B SF3B3 RFX1 VKORC1 MTO1 MRPL41 RUFY1 FKTN SPTLC2 SLC37A4 DZANK1 MTA2 LBR STPG1 TRMT6 HSPA14 CCNG2 ACSL3 TMEM231 CYTH2 COX6B1 RPLP2 SHB CFAP184 ITPR2 TERF1 ADAT2 OSGEP TBC1D22B CDK19 ESCO2 CBR1 RNPS1 SDHAF2 ZP3 RPS24 SWT1 UBE2V1 ZC3H7A PER1 TPRN KANTR NEK7 LAMTOR4 SPATA24 NUDT19 H2AC13 ZBED8 INTS4 CBX8 CCDC186 LRIF1 ZNF780A SREK1 THAP6 TPP2 RPL18A MIEF2 E2F1 KIF18B PCYOX1L DNAJC27 ANKRD11 CHCHD3 UBAP2 CERT1 HAUS2 EIF4E SURF6 STX5 MRPS30 VCL GM2A USP16 AMMECR1L HMGCS1 PSD4 DEPTOR COPS7A PANK2 PCIF1 ZNF875 BCL2L1 KCNK1 CNTRL MAEA SSR3 SARNP HSPA2 TFG KNL1 TEDC1 TFAP4 CEP295 H2AC4 RIDA TFDP2 CANX LTAP1 RPL9 RUMY4 SLFN5 PRKACA DEPDC7 PCF11 BTN2A1 FBH1 TATDN2 SPC25 IGF2BP3 DLAT FBXO5 CEP152 NAA60 RTP2 ZNF687 PDP1 BSCL2 NUP62CL FBXO4 INPP5B ZNF526 ANKRD27 PRPF40A HDLBP SLC25A19 PYCR3 ERAP1 MAMSTR AGFG2 RNFT2 CFAP43 CBLB PLA2G6 COMMD10 COPS5 GLO1 DDX54 RTEL1 RAD51B TIMM44 ULK4 VMA22 HACL2 EIF2S2 CHAC1 ARHGAP35 TRAFD1 TMEM192 SLC41A1 PRC1 WDR25 ZNF789 ARL16 PACSIN2 H4C1 PIGBOS1 LOC114841035 LACTB2 ALDH6A1 KCNAB2 SAP130 DDX50 CENPU NR3C1 GPC2 TRIQK TRMT112 ASPM TMEM138 SRSF8 TERF2IP EFCAB6 PRR13 SLC30A2 SLC35A1 IGSF9B HIVEP3 MAF1 STARD3NL YIF1A BRMS1L FBXW11 MRPL50 SH2B1 GGCT MRPS28 MBIP SERTAD2 HSF2 C5orf34 FANCA PPP1R3F SAXO6 TRAF2 CBX5 SAP30BP UBP1 H1-2 TULP3 UFC1 SFXN4 ANP32E TOMM40 RNF34 DSN1 TRIP4 MFSD1 WBP11 UCK2 TTLL9 HDDC3 TIMM50 DPF2 CSTF1 SND1 ECT2 RAP2A MAP2K3 CRY1 BABAM1 ZNF446 DEXI POLD4 LCN12 ZBTB5 HMGB1 H1-5 ETV1 SS18L2 RPL13 DUSP10 ALG12 BBX PIN1 CCT8 SFT2D3 NANOS1 HELB TM7SF2 OSTC TNFAIP8 ZNF250 PDCD11 VEZT DUSP7 ADD1 SYVN1 GATAD2A CRYZL1 AP3S2 PGD DGUOK CCNA2 SSX2IP XRCC4 DNAAF10 COX8A PRPSAP2 MRPL3 CDK5RAP3 SMARCAL1 GABARAPL2 PIP5KL1 TDRD3 TFCP2 CYSRT1 PMEPA1 CMC2 TXNIP FOXN2 MTURN ERI3 POLR3F FAM110A ARL17A NDUFB11 PARS2 ZNF785 DNAH6 ATF4 MAP6 SEC11A EAF2 MAPKAPK3 RRAGC NNT HSPB1 CGRRF1 ROGDI TIMM17A GLS2 GLCE BCDIN3D SLC26A2 DPF1 ZFTRAF1 DUSP19 THG1L ZNF764 DCBLD2 RAET1G WASHC3 NUAK2 FAM117B TRMT10A EMC4 MED18 ZNF823 DCPS FAM174C PRKCSH MPZL1 SIN3A IFT172 BAHCC1 CPSF2 MPHOSPH8 MTHFD2 TTLL11 LGMN ARID3B ACSM3 CYLD EXOC4 QRSL1 WDR4 DDX23 DHX57 TESK1 TENT5A RUMY1 SPC24 FOXJ1 NTAQ1 KIF22 MTMR14 FBXO24 FAABTP YPEL5 PRSS22 SERINC3 RBM47 GORAB CTTNBP2NL ARRDC3 H2AC18 SHCBP1 TMC7 SSR1 HAPSTR1 MTOR TUT1 YTHDF3 SUCO RUVBL2 STIL KIF18A PLK1 ARRB2 NAP1L4 H2AC7 ZDHHC9 ZRANB3 ALKBH3 HSPA5 DDA1 EXOSC8 EIF3E UBE2C DCAF7 FERRY3 HBP1 TSPAN15 SPRYD4 PICK1 SF3B2 MED29 DIXDC1 HYLS1 DEPDC1 ZNF574 IDH3G KBTBD8 CFAP300 ATP6V1E1 PRPF38B MTFR1 TINF2 ZDHHC24 RLN1 CHORDC1 PABPN1 EID1 CNOT4 PRPF38A PNN ERAL1 WDCP MAPK7 SNX12 FLNA ZBTB26 YJU2 PRMT1 TCTN2 ZNF343 PIF1 NAGPA MNT ZNF627 ATPAF2 TUSC2 ATXN3 ZNF20 AKAP14 NCOR2 NXT2 METTL27 RRM2 LAPTM4A XRCC1 MYL11 MSX2 H2AX CCNB1 TPX2 NHP2 KLHDC10 ERVK3-1 RAB35 POLD2 H2AC15 KMT2D RAB5B UPRT FDFT1 NUDCD3 TBCCD1 CCNJ NFKBIB GSS ZSCAN32 FKBP14 CDKN2D ZNF138 SHKBP1 RNF7 CYRIB GNPDA2 TEPSIN WIPI1 C7orf57 TPD52L2 CDCA3 SELENOK OSBPL9 RPUSD3 KIF1B KHSRP FAM161A BRIP1 CKAP2 DHX15 HSDL2 ATG4C LMAN2L MED13 RPS11 CTR9 IFT122 HNRNPK OASL RFWD3 DDX11 OSCP1 CLPB MATCAP1 FAM204A FAM3C LSM4 ADISSP WASHC5 RBM4 CPNE8 UACA NDUFAF1 FSCN1 RBM23 KANSL2 TDG ATP5MF SESN2 KIFBP CNEP1R1 SYNGR4 ACTR2 RNF26 CBFA2T2 AP4M1 FBXO46 KIF4A WBP1L MTERF2 ZNF749 RAB40B HPD SNRPG PAK4 NCDN DBT METTL17 BTN2A2 MCCC2 STMN4 CYTH1 TMEM232 CRADD AMD1 OGDH CLCN6 RBMX PLEKHH2 WDR89 DHCR7 BBS10 EHHADH TBC1D31 DLG3 DTWD2 KPNB1 SAMHD1 PPP2R2D DHCR24 NFATC2IP AP3M2 COQ5 H2AC11 ZMYM2 CLTA PANK1 TICRR ZNF277 MKLN1 CNNM3 RPN1 KMT5A BCKDHA EPC1 COMMD9 TBCB POLR3GL PSMC3 GMFG YBX1 SRSF6 GART CDC25C SFPQ TENT4A MRPL32 MAPK9 NFIA CDC14B PDIA3 SLFN12 DNAJC30 SRSF3 RABEP2 SRRM1 STK10 ESR2 TARS2 ZNF207 DEGS2 OS9 MRPL30 PKN2 ZNF181 MCM3 HDAC1 RAB1A PHF5A RAD1 SLC25A23 NVL SLC24A1 CALU CCDC32 NAT16 HNRNPLL DRC12 PTRH1 RPUSD4 TOB2 TMED1 HYCC1 TROAP RAB3GAP1 SMG1 SNW1 CCND1 MRPL28 ZNF615 EIF5 RALY CYP2U1 ZMYM5 SLC35D4 KAT5 KPNA6 SIX5 TMEM8B ISOC2 H3C14 GOLGA6L10 OGG1 TYW2 YJU2B LYSMD3 TCF12 MRPL18 PTPDC1 DDX56 BPGM TMEM243 NR4A1 RUBCN DKC1 MFN2 RPE MXI1 UBR5 ZNF500 MRPL11 TBP ZFP91 HNF4G CTNNBL1 ATAD3A GALNT18 MEOX1 NEK2 PRR15 PISD AEN HNRNPA0 MRE11 SH3PXD2B UNG RNF121 TMED7-TICAM2 MTMR12 EFNB2 SLC52A3 UBALD1 ANKS3 CYP2R1 DHX35 PTK2B ULK1 MGME1 TARS1 ZBTB3 TCERG1 MYC MAN1C1 MORN4 WDR81 BTG2 CCNF RBX1 IL21R SFN MTX1 DAGLB QTRT2 CCNB2 IDI1 FER SP4 MYNN GPALPP1 ANKRD33B INTS6L ZNF416 SLF2 EMP3 TMED5 SP2 TLE2 TMEM205 CDCA2 KCTD20 RPRD2 UBXN6 NUP42 MEAK7 DPF3 PPIA PGBD4 HRH1 LSM5 GPR108 TUBB4B CRELD1 FAM76A EFCAB12 SLC2A1 TOM1 FAM222B KPNA3 SETX ARHGAP26 IGFLR1 ZNF124 LSM1 COQ6 SPEN FTH1 AGBL5 NUDT13 TIMMDC1 RPN2 TMEM170A ALDH3A2 PER2 HLTF CFAP36 NDUFS8 TYW1B AAMP FBXO31 PRDM7 FBRS FLAD1 IP6K1 ZNF425 RHPN1 C9orf85 MMS19 IFT56 DEPDC1B TMEM230 PCGF1 TP53INP2 THAP8 L2HGDH RLN2 TMEM97 ZNF260 SLC2A8 GOPC MED30 RPS8 ZNF670 CBFB STARD4 GDE1 ZNF672 FKBP3 COX5A LZTFL1 PXMP4 TMEM109 PARPBP H2AZ2 SEMA4F BRMS1 DNAJC14 BCKDHB BAIAP3 TGOLN2 THAP2 TXNDC15 ZNF267 ZRANB1 C20orf96 COPE PHF14 FUCA2 NDUFAF6 PSMD14 H2AC21 HEXIM2 MLKL GOT1 ABHD2 KDM3A BSDC1 PIGS RCCD1 GMNN ORC3 DYNLRB1 TRMT61B ZWINT SUN1 ABHD8 CYBRD1 SNRPF ZNF738 BFSP1 DTL FYN HSPA9 EEFSEC NUDT22 ZCCHC8 SEPTIN7 H3-3B VMA12 TOMM40L TIGD6 INTS3 CUL3 ZBTB35 PIM3 MGAT3 DDX51 SBDS CACNB3 PHB1 KGD4 ACTMAP SHMT1 CEP250 FRMD8 KLF5 HMGN3 ZNF837 TMEM179B PTPN4 RNF4 CLK3 PLPBP SLC51B HIP1 DNAJC8 ZNF552 TPRKB FNBP4 NASP SRPRA PRR12 SEC23B IFRD1 OR1D5 EPOR CNOT3 TMEM60 TK1 LETM2 HIBADH ZNF443 DIDO1 COA7 EIF1AD RBM4B MKNK2 OGFOD1 ZCCHC17 MSANTD4 DLD GLYR1 FANCF ENDOG ZSWIM8 ZFP3 NCAPD2 PGAP2 FUBP1 GPHRB TTC23 ANAPC5 CHD9 PCNP ZNF747 MAML1 SHC3 NELFCD DTYMK USP1 DYNC1H1 MRPS24 ZBTB7B TTK PIH1D2 DUSP6 FAM111B MSRB1 BBS12 HNRNPUL1 ZSCAN2 NCAPD3 ZNF273 CORO7 HNRNPR ENOX2 ATP5PD NDUFAF2 GRPEL1 COQ8A ARMC8 NUCB1 MAP4 MIS18BP1 SMC3 PAN2 NKX1-1 PRCP GNPDA1 CEP44 RPS15A ARAP1 CACTIN SGO1 MRTFA ARID4A VPS33A ZNF436 ZNF862 RPL41 EPB41L1 TLE6 SIX1 FICD PMS2 GSK3B RNF181 IER5L PDP2 IFT81 SPAG7 PIK3IP1 MIX23 EEF1A1 GBF1 TRMT1 GFI1B ANAPC15 ABAT RBM39 STAT2 HK2 TMEM183A ZDHHC5 TMEM94 ATG2A SRP19 OR10AD1 HNRNPC TLE3 FHIT AIFM1 CDH1 LYRM7 CLCC1 KDM4B COG7 HMGB2 AP5Z1 SCRN2 LETMD1 C2CD3 NUCB2 AAMDC PPP1R8 RPL5 DNM1L CDCA8 STXBP5 SLC68A1 HAGH PTMA PPIL4 KATNB1 KLRG1 MRPS15 H3C15 PLEKHA6 KBTBD4

Column: 41467_2025_66007_MOESM8_ESM.xlsx-Common_KLF5_peaks-Nearest_Ensembl
Genes (1494): OSGIN2 C4orf36 PMEPA1 PSMF1 KPNA2 ABHD11 MFSD12 LRIG3 NANP POFUT2 MIB1 FAM161A ZNRF2 STOM OAF STIP1 LAMTOR1 NACA2 AGA WDR59 GADD45B UVSSA NEK8 STAT2 INTS8 ATP1A1 CEACAM6 LDLRAD1 CYP4A22 MYORG STARD4 HEXIM2 CNOT9 AMN SLC35C1 YWHAG GALNT15 HSPD1 ELL SPATA33 MTMR12 MDM2 TRIM37 CDK2AP2 ZNF76 FDXR GOLGB1 ALDOA PUM2 CFAP20 LARP4 COQ8B MAT2B NTAQ1 DDX47 TRAK1 EXOC5 CTNS CYP20A1 DNAJA1 S1PR4 OTUB1 SEMA4B KLHL7 WDFY2 EFL1 ZNF34 PUF60 THAP2 CPPED1 UNKL ATXN1L FAM53A CRYBG2 NRARP MSX2 BLVRB HNRNPL HS3ST1 ZNF292 NPHS1 MRPS27 PDGFB LRFN3 DBI PYM1 LRRC27 SLC33A1 FOXC1 PSMD9 TMTC2 TRIP4 TRAM2 ECT2L ZNG1A GPX1 FBRSL1 RUMY4 SSUH2 CCDC12 MRPL51 ID1 CLCN6 BRD3OS CD82 NR1D1 MARK2 TRIP10 CAPZB ECE1 PHF20 RAB8A PTMA PPP2R5B CAV2 RBFOX2 CCNE1 CENPH FNIP1 SMG1 SDR16C5 MAZ CREB3L2 NSG2 CCNI TRAF4 SYNGR4 SFN NXNL2 SEC31A NXT1 PC DPYSL4 DNAJC13 FAM76B PNPLA7 CIRBP PPP1R15A HOXC13 MICALL2 WASHC2A BICDL1 BCL10 NGF ZNF860 WDR13 EPCAM SLC6A9 THAP11 TRAPPC4 PSD3 CCDC181 SPCS3 STN1 MSANTD4 FGD4 ANXA4 CNPPD1 UBE2R2 GUSB LRFN4 PIWIL1 TRMT112 DYNLRB1 LGALS1 NECTIN1 IQGAP1 TALDO1 SH2B3 FAM20B PLTP SLC2A1 DKKL1 C8orf82 KCTD7 TMEM125 RPS14 NFATC2 EXOC1 SLC29A2 SRRT SH3GL1 SLC28A1 ETAA1 BAIAP2 ATRIP CBL ELMO3 IQGAP3 RPS8 HERC4 MED10 CAPNS1 SBNO2 MARCHF7 SMPD1 TC2N S100A6 ITPRID2 TPD52L2 ACTR2 MAFB SFMBT1 LZIC PCF11 ATG16L1 KLF6 PLD6 SLC33A2 RUBCN PTPRH GNB2 TMCC1 SKA2 SPG7 SLC25A45 FGFR1OP2 CSF2 RHEBL1 CIZ1 NINL ETF1 CZIB MISP GLIS2 RALBP1 RNF19B SH3GL3 DOT1L AMZ2 PEAR1 IFNGR2 SGO2 AMOTL2 GUK1 MXD3 EPHA2 RFX2 RAB10 KCTD11 KAT6A SETX PTGES3 AXL TMEM170B DYNLT1 VAV2 ZNF3 RPL37 CCL20 SOS1 CPT1C SLC38A2 HS1BP3 FBXL13 IPO4 CLDN16 ACTL7B ZSCAN20 DNAJC9 SUGT1 PRCP SLC15A4 SNAI2 HDAC7 PROCR CHLSN BMAL1 GIGYF2 FAM124B SNRNP200 RNF13 ZNF696 DDB2 ALDH6A1 IGFBP3 PCMT1 HPS3 MYH9 PLCG1 TM2D1 RPL27 CHP1 JUP GTF2IRD2B ZFYVE1 SHC1 ABCB6 LIF DDIT3 PER2 DNAJB2 SRD5A3 DDA1 KCTD2 CTSB AJUBA GOLGA7 MYH14 BHLHE40 EBF2 FA2H SHH BLCAP INPPL1 SND1 CNOT8 VIM FLNB APOBEC3B FADD SULF2 POLI DIP2B FBXO33 MVK TBC1D1 CALM1 HNRNPC PCNA SWI5 SNAP29 PPP1R16B NRAS ELMO2 PDCD6IP SP4 HYAL1 RSRC2 CDCA2 NAB1 ZNF703 TOM1L2 ESYT2 TNFAIP8 XPC MACROH2A1 NHSL3 PTPN1 YWHAZ MBOAT1 GZF1 CDK2AP1 ACTN4 CENPO RANBP9 ZBTB35 CD46 TCF7L2 CDKL2 SLC7A5 MICU1 MYADM PID1 MGAT1 WASF2 ASPSCR1 TPRG1L CACUL1 VMAC CRCP UQCRHL GRB7 PRR36 MTMR14 MED29 TIMCC TMPRSS5 PPP1R35 PCDHB1 RHPN2 PDP1 MAP4K4 PDCL3 SERPINB5 EIF2S3 ARRB1 CTBP2 MAP4 AMN1 BTBD16 ARHGEF19 GOLGA5 AFMID NFIX SMAD6 OPA3 SOX13 KCTD13 ALDH3A1 GSDME BIRC5 LMLN SACK1E CD300LF TFAP2C CTH PGRMC2 PRSS38 SARNP PPP1R13L RAB11FIP1 ACOT7 TPCN1 CBX3 TSC1 HNRNPK PIM1 SRP68 PTK2B UCKL1 MN1 GSG1 LGALS3 DDX59 SQSTM1 EMD ZSWIM6 IRF1 RNF223 CEP295NL DLGAP4 PPIA EFNA3 SNX33 STK40 DMXL2 MYRFL FSTL3 CPAP SYT8 SLC9A1 GNAI3 PLAAT2 ADAP1 UNC13D CEP55 MRPS22 ZMYM6 PTTG1IP PRPF6 GPBP1L1 C1orf226 S100A16 HM13 PLIN3 EEPD1 SLC36A4 PAFAH1B1 SLC39A1 C6orf132 PPP2R3C TP63 BICRAL NDST1 CTTNBP2NL ACSL5 MB TMEM219 TMEM126B CSNK1E PLEKHG2 LPIN3 PWP1 PRSS8 ERGIC3 SERTAD3 SMIM5 AHCY NAIF1 BEGAIN AGRN ITGB1BP1 NOP53 ERGIC1 SLCO4A1 MARCHF6 HES1 GPR39 PHLDA3 SP1 DDX19A NDUFAF6 AAGAB WDR55 SLC22A2 RNF38 GSN CAVIN3 SPTLC2 JMJD1C HAPSTR1 SPAG7 PLP2 ZFAT GIPC1 MGME1 SMNDC1 F11R SFT2D3 CDK19 LCN2 NFRKB MMUT AKTIP NDUFA12 CBLC DAGLB ELOVL1 MTA2 AQP1 TMSB10 ITGA3 S100P HDGF TUBB6 DNAJC5 ATL3 DHX35 PLA2G15 FKBP9 DUSP1 SAP30BP MCU FSD1L HSPB1 NIFK VPS28 CAP1 BCAP29 SOCS1 KPNB1 KLF2 CIPC C1orf159 WDR27 TBC1D22A RNLS MRPL55 PAK4 ODAD1 SGSM2 FAR1 MEAK7 NAPA AFG3L2 ACTR5 VWA3B LRP10 ELF3 BBS1 ZNF776 MALL S100A11 LZTS3 AIFM2 CDK5RAP2 HYKK RIC8A DCTD SLC39A4 NBEAL1 STK17B BCAS3 MTMR4 RALGDS DRC3 TAGLN2 C11orf91 PKNOX1 DCTN2 ZFP36 KDM6B PA2G4 CYB5B CLEC18B SLC50A1 TIMM50 DUSP5 MATR3 CD55 KATNA1 RFESD ARL4A PBX4 MIEF2 ABHD2 PTPN4 NYX S100A10 DNAJC15 CCNK SLC16A5 EEF2K PRKAG1 SLC25A20 RIPOR1 AHDC1 CAMK2G TBC1D8 RNF224 MTF1 CLIC4 NME7 EPB41L1 RXRA YWHAB MFSD1 TAF1B DYNLL1 FTSJ1 GUCA2A CLTB VSIG10 SUSD1 NTSR1 PSMG4 PITPNM1 MOB3A TXN SH2D3C TACC2 ASL GLI2 PPOX CYTH3 ERN2 ZC3H4 CNN2 DYRK3 MAP2K3 NHP2 DUSP23 ARHGEF18 TPM4 OSBPL2 THRAP3 CALCOCO1 KRT15 VGLL4 RPEL1 BPHL PXMP4 ZNF629 DEDD2 CERS5 NT5C CEP170B EIF3M RIMOC1 CFAP300 AP3S1 BAIAP3 METTL2A MET KIF16B PIP5K1A PCGF3 C3orf52 TTC16 PEF1 ASAP2 TMBIM1 FUS ACTR3 ASXL1 ADRA1B PANX1 RUMY1 CDC42BPB ULBP3 FAM228B MYO18A ACTB ZFPL1 ALCAM SNX15 LAMC2 NUF2 ZNF367 RBMXL1 ZNF133 FOS ABTB1 SPTBN2 RASSF2 FOSB HSD17B12 GNAI2 TOMM40L COQ10B MBP PCDH1 SAMD9 SSR2 KRAS ZNF143 SRMS PPP2CA ARHGEF37 TSG101 DYRK2 MSLN DDX5 CDC14B SIAH1 TESMIN NOLC1 MARVELD1 ABCB8 GET4 THAP1 TINF2 CNIH1 CST7 RAB5C SH2B2 NAGS ANKRD33B KIF13B GRID1 RUSC1 PFN1 STYX ITGB4 PTP4A2 KLK5 DAPK3 UBA52 POLD4 PICALM SREBF1 CS ZNF446 PLEC STK10 FNBP1L MXI1 TINAGL1 PCNX3 KMT5C VPS37B SQLE ATF3 ZNF335 FBXL12 LAP3 PAIP2 TUBA1C CTDSP2 UNC5A ESRP2 CTRC WIPI1 SIVA1 KLHL26 OSBPL3 MC1R ARL3 PARP14 CRYZL1 GSK3B GPT2 MEPCE SYNCRIP AGPAT2 ZNF581 ANKS1A PGA5 SRSF10 GPR137 USP43 C15orf62 RASSF7 PPL UACA STK38L DCP2 HRH1 BNIP3L YKT6 GPRC5A SBDS RIF1 PRXL2A TET3 AFF4 CFAP46 VCPKMT KLK8 LSR UNC93B1 CCDC88B TLE5 CLDN4 PAFAH1B2 SIX5 EDC4 ATG5 H4C8 XPA ETS1 CPAMD8 TCF3 FOXN2 CAPG FDPS RAB1A DOCK6 GTF2F2 RTN3 MYL12A ZFP36L2 CDC42SE2 STX2 HES4 ECT2 BAZ1B ALS2CL BCKDHB CD320 SHF ITGAL HINT1 KALRN SCFD1 SERINC1 MATCAP1 DENR NABP1 UBE2S XPO6 TM2D2 EEF1A1 DYNC2I2 DYNC1I2 ZNF500 AP3M2 CARD19 RTL10 IL40 PSCA BNIP2 UBE2Z PTPN23 BCAS4 GOLGA3 PDE4DIP ATF2 TPM3 NFATC1 RAB35 HPD VGF ITGA6 SEPTIN10 NAGK B3GAT3 TEX44 EFEMP2 CCNT1 GMFB TAOK3 TEDC1 PKP2 CGGBP1 NOC4L H2AZ2 UBE2E1 CCDC81 USP10 MBD6 KAT5 ASF1B RSU1 NUDT16 HIBCH ZNF706 YWHAQ PROC IGF2BP3 SRPRA KRT80 SERTAD1 CRIP2 CORO1C RAC1 CUEDC1 TPCN2 E2F2 TRIM36 GTF2IRD2 ZPR1 MED19 RPL41 LDAF1 SUN1 CDH1 SPAG4 BCAR3 BABAM1 SELENOW WASHC2C SPIDR LMNA EIF2A FHIP1B COQ6 CRABP1 TMEM184A MGLL GINS4 TGFA TBC1D30 KLF9 RAD51 TNRC18 ARPC5 CENPQ CALB1 TUBB4B FSCN1 CEP63 P3H4 TRIP6 CARHSP1 TMEM102 ANAPC4 TCTA MNT PRDM1 SIRAL1 PTK6 RPE65 ST14 PRKCE POLD2 TRIB1 MACIR NPC1 ZNHIT2 FAAP24 LRP8 TENT5B CARNMT1 CC2D1B MAD1L1 HYCC1 TPRA1 JPH2 PISD PRKAB1 HERPUD2 MATCAP2 GPIHBP1 SLC37A4 CCNY FBXL19 PIK3R4 SNX29 DIXDC1 CATSPERG TUBB2A PCYT2 MAP3K7CL USP32 ZSCAN32 PARD6B OTOP3 RPN1 SIAH2 NCAPG2 ACVR2A PEMT STMP1 HMGB1 CPNE5 C10orf143 LMO7 CCDC85C TMEM44 ARHGAP45 YJU2 ATXN7L3 ZNF337 LYSMD3 SCAF1 HEBP2 DOK7 PSEN1 ZP3 FLNA CYSTM1 ZCCHC4 CD63 ESRRA GGA1 ZBTB42 BCL3 BPTF CHAC1 TTBK2 PERP MIER1 ZBTB7A SMIM14 BIRC3 GPC1 HSPA8 RHOD DNAJB12 RALA ODF1 ASAP1 RALY CST3 TBC1D13 CHMP3 ANKZF1 ESYT1 INO80C GPR37L1 MIIP LRP5 CDA TCOF1 PPP1R21 ANKS6 ROR2 NIBAN2 RNF34 PEBP1 CYP51A1 SETD4 DENND3 SH2D3A CASP9 ERCC1 KMT2A MCAT MSL2 DIAPH1 MED31 JUNB H2BC11 PLA2R1 THBD TBC1D2 SLC38A6 GDF5 RPN2 IRF2BP2 CDC42 EPHA3 PINK1 PCNT DPH3 ERLIN2 TNIP1 ONECUT3 WDR43 FAM168A TNFRSF6B STAT6 ATXN10 FOSL1 AHCYL2 AGAP3 NQO1 CPT1A PPFIA1 ERBB3 NADK RUVBL2 SDC1 KIAA1671 CRACDL SCN4B TCP11 EEIG1 PODXL AHNAK2 CTNNB1 ACOT11 MYL11 FUT1 B3GNT3 ATP2B1 DSTN PHLDB1 RCC1L RAB5A SHTN1 NANOS3 POLK PDLIM7 ALOX12 NTRK2 P4HB CCDC57 TRAPPC9 ACSS2 PER1 SNAPC3 DYNLT4 SLC35H1 ARL6IP6 RMDN3 KRT19 GRSF1 VPS51 C1orf116 GFI1 GSE1 SEC14L5 PLK3 TLCD5 VEZT ATG2A NDUFAF3 HCFC2 HNRNPD KLK11 ZBTB37 ABCB9 TOB2 IZUMO2 ITCH HSPH1 INF2 LDLRAD3 SPIRE2 RAP2B LRCH4 FAM174A JAG1 VCL N4BP2 ST3GAL4 CDC42BPG ZNF628 SETD1A C11orf98 GALNT9 GFM1 ELF1 FASTKD4 NRP2 SLC8B1 HEMK1 IL1B ACAP2 PMS2 DUSP7 NUP160 HAUS8 TMED7-TICAM2 HSPBP1 AGTPBP1 EIF5A2 GPBP1 NRL ZNF33B DBNL VPS26C HEATR5A OGDH RABEP2 USP36 SLC27A1 TMEM200B MYZAP CHRAC1 AP3D1 LBR ZNF438 EFCAB14 STX3 CNOT12 CFAP126 TMEM222 ZC3H10 HSH2D CHST15 AVPI1 PRMT2 KCNK5 PITRM1 TK2 ARL6IP1 ERP29 LARP1 PLCG2 C11orf24 METRNL CLP1 TMEM185B BLOC1S1 ATP5F1E STX16 RTTN TMEM52 EIF2B2 LAMA3 SNX19 KIF14 KIF3A GM2A SNRPE NTHL1 THSD4 SCAND1 KRT86 CACNA1E TMEM131 MOSPD3 ZNF276 NCOR2 HUS1 SLX1B MYOF DAB2IP ZBTB7B HDAC3 ATF7 ANKRD16 RAB5B NLN ISOC2 CEP164 MTHFD1 RTN4 EPN1 PARP11 GTF2H1 RIOK3 STX7 B3GALT2 PTPN18 SLCO1B3 CNPY4 SHANK2 INAVA RAB22A MUC1 OXSR1 LOC124900467 KCP GJB3 WARS2 NTM DDX11 POLG2 KCNIP2 DUSP18 CHCHD6 EGFR RRP15 VASP UBE2N NAMPT PPP6R1 BTBD10 CENPX KLC1 ARHGEF1 PTDSS1 TMEM248 KDM8 NAB2 LMTK3 PRKCI SLC45A4 ANXA2 PLEKHG3 ITPA HYAL3 STX1A TUBB3 TMC5 TEAD3 SYVN1 ZMPSTE24 SLC75A1 KRT5 GOLIM4 PKM CCDC97 ZBTB38 RPL13 DIPK2A USP15 ARAP1 CEACAM16 STK11IP DVL1 MST1R CCDC82 SUCO RNF32 C6orf62 AP2A1 ZCCHC7 FKBP2 MYEOV TMOD3 TMC7 ZNF140 PDCD10 FOXO3 FAM177A1 AP2M1 NCOA3 PCSK4 LHFPL2 XPO1 SPATA1 RPS6KA3 ACAT1 PLXNB2 CD22 STXBP3 RELL1 TGM2 ETFBKMT MTCL2 GOLM2 IFI6 TGFBR3 MPRIP CPEB4 DOLPP1 CREBRF CXCL5 MDK GART TIMM44 PIP5KL1 EIF4B LLGL2 VDAC2 XDH HEXIM1 CHEK1 EIF5A FAM90A26 TRA2B DNAAF3 ATXN3 CYP1B1 ZNF784 EGR1 DUSP6 NCF1 ITPRIPL2 PNOC NEMP2 MMS19 COX19 SPSB1 NNMT CTR9 KRR1 ANAPC15 CDK4 STAT3 FGF1 ACO2 RHOF PPP1R15B ITPK1 RPS6KA5 DOCK5 CNTRL ZFP64 LNPEP DGKD CAPN1 EMP1 SDE2 AHNAK VCPIP1 ATP5MJ PEX16 NDRG1 ICE1 MORN3 ATF1 C19orf33 MAP1LC3C ATG13 VRK2 FLYWCH1 THAP12 FBXO48 DNAJB6 TATDN1 FGF3 WDR38 VPS29 CCNL1 RAB11A SEPTIN9 LRIF1 LTBP3 KCTD21 KYAT1 MAFK C8G ETS2 ZFHX3 ZKSCAN2 CCND1 CLPTM1 RTF2 FBLN2 MAPK11 AK7 SLC38A12 COQ7 PLEKHG6 DHCR7 TXNDC11 CR2 FTH1 SLPI AP5Z1 P2RY2 RUNX1 RPE STARD3NL SFR1 ADRB2 R3HDM4 CLDN7 INPP5A USP2 LRATD2 BRPF1 ELMOD2 FBRS MECR TRABD UBAC1 NHERF1 CSE1L EIF4A3 CLPB UCP2 CACTIN FUT4 CHCHD2 INSIG2 RAET1L ADCY9 EDAR PFDN1 IBA57 TOB1 LUC7L2 THAP4 MAF1 STRA8 SNX8 METTL1 EIF1 USP1 SEC11A PRPH PRKCSH GRK6 SRC GATAD2A PSMB10 CFL1 S100A2 TRIQK NARF ZHX1 ZNF487 TPPP3 DDX43 IER2 BAZ2A NR4A1 TNFRSF1A RNF19A TRIM8 FNDC11 EIF6 SPACA9 MED20 TTLL1 LTBP4
